Gene lists read by software from the paper's tables and supplementary files (Rummagene). Names were converted to human gene symbols, whatever the organism studied; row order is not kept.

Genes (7): GNAO1, KCNQ2, KCNT1, MMACHC, SCN2A, SLC25A20, STXBP1
Column: 41598_2021_Article_95040.nxml--Epilepsy_gene
Caption: Thirty-two patients were divided into the following categories based on their etiologies: 1**2**  The gene mutation types of patientsKCNQ2SCN2ASTXBP1GNAO1KCNT1SLC25A20MMACHC

Paper: PMC8342459
